Paper: PMC11895760
Gene lists read by software from the paper's tables and supplementary files (Rummagene). Names were converted to human gene symbols, whatever the organism studied; row order is not kept.

Column: PRCA-19-e202400095-s004.xlsx-Table_S5-Unnamed_2
Genes (966): A1BG A2M A2ML1 A4GALT AARS1 AARSD1 ABCG2 ABHD14B ABI1 ACAT1 ACAT2 ACLY ACO1 ACO2 ACP5 ACSF2 ACTB ACTN1 ACTN4 ACTR2 ACTR3 ACY1 ADAM10 ADH5 ADK ADPRH ADPRS ADRA2A ADSS1 ADSS2 AFDN AFM AGA AGL AGR2 AGT AHCY AHCYL1 AHNAK AHSA1 AHSG AK2 AKR1B1 AKR7A2 ALB ALCAM ALDH16A1 ALDH1A1 ALDH1L1 ALDH2 ALDH3B1 ALDH6A1 ALDH9A1 ALDOA ALYREF AMBP AMDHD2 ANP32A ANXA1 ANXA11 ANXA2 ANXA4 ANXA5 ANXA7 AOC3 AP2A2 AP2B1 APCS APEH APEX1 APIP APOA1 APOA2 APOA4 APOB APOE APOH ARCN1 ARF3 ARF4 ARHGDIA ARPC1B ARPC4 ARPIN ARSA ASL ASNS ASRGL1 ATG3 ATG7 ATIC ATP5F1A ATP5F1B ATP6V1A ATP6V1B2 ATP6V1E1 ATP6V1F AZGP1 B3GNT7 B4GALT1 BAG3 BAIAP2 BASP1 BAX BLVRB BTD BTF3L4 BZW1 C19orf33 C1S C2 C5 C6 C7 C8A C9 CA1 CA2 CACYBP CADM1 CALR CAND1 CANT1 CANX CAP1 CAPG CAPN1 CAPN2 CAPNS1 CAPS CAPZB CARHSP1 CARMIL1 CASP3 CAST CAT CBFB CCDC6 CCS CCT2 CCT3 CCT4 CCT5 CCT6A CCT7 CCT8 CD109 CD2AP CD5L CD74 CD9 CDC37 CDC42 CDH1 CDKN2AIP CFAP276 CFB CFD CFH CFI CFL1 CHCHD2 CHGA CHIT1 CHMP4B CHMP5 CILP2 CIMAP1B CKB CLDN3 CLIC1 CLIC4 CLIC6 CLINT1 CLTA CLTC CLU CLUH CMPK2 CNDP1 CNP COASY COL5A2 COMP COPA COPB1 CORO1A CORO1B CP CPD CPQ CPVL CRIP1 CRIP2 CROCC CRYAB CSE1L CSRP1 CST6 CTBP1 CTBS CTH CTNNA1 CTNND1 CTSA CTSB CTSC CTSD CTSE CTSF CTSL CTSS CTSZ CTTN CYFIP1 CYP2U1 DAP DARS1 DBI DBNL DCAF17 DCDC2 DCHS1 DCTN1 DCXR DDAH2 DDB1 DDI2 DDX17 DDX39B DDX3X DDX5 DHX15 DIAPH1 DLD DNAJB1 DNASE2 DNM2 DNPEP DPCD DPP3 DPP4 DPP7 DPYSL2 DPYSL3 DPYSL5 DSG2 DYNC1H1 DYNC1I2 DYNC1LI1 DYNC1LI2 ECM1 EED EEF1A1 EEF1B2 EEF1G EEF2 EFHD2 EFNA1 EGF EIF3A EIF3C EIF4A1 EIF4A2 EIF4B EIF4G1 EIF4H EIF5 EML1 EML2 EML4 ENAH ENG ENO1 ENPP1 ENPP5 ENSA EPB41L1 EPB41L2 EPCAM EPDR1 EPHX2 EPRS1 EPS8L1 EPS8L2 ERAP1 ERP44 ESCO2 ESD EVPL EWSR1 EZR F12 F2 F5 FAHD2A FASN FAU FBXW9 FDPS FETUB FGA FGB FGG FHL1 FIP1L1 FKBP3 FKBP4 FKBP5 FLNA FLNB FN1 FNTA FTH1 FUBP1 FUCA1 FUCA2 FURIN G6PD GAA GALK1 GALK2 GALNT2 GANAB GAPDH GARS1 GC GCLC GCNT1 GCNT2 GCNT3 GDI1 GDI2 GFPT1 GFUS GGT1 GIPC1 GLA GLB1 GLIPR2 GLO1 GLOD4 GLT8D1 GM2A GMPPA GMPPB GMPR GNAS GNL1 GNPDA1 GNS GOLM1 GOLM2 GOT1 GPD1L GPHN GPI GPRC5B GPRC5C GPS1 GPX2 GRB2 GSN GSR GSTM4 GSTP1 GUSB H1-10 H1-2 H1-5 H2AC20 H2BC18 H3-3B H4C7 HAGH HBA2 HBB HCFC2 HCLS1 HDAC2 HDGF HDGFL3 HEBP2 HERC4 HEXA HEXB HIF3A HINT1 HIP1R HK1 HMGB2 HMGN1 HMGN2 HNRNPA1 HNRNPA2B1 HNRNPA3 HNRNPAB HNRNPC HNRNPDL HNRNPH1 HNRNPH3 HNRNPK HNRNPM HNRNPR HNRNPU HNRNPUL1 HNRNPUL2 HPX HRG HSP90AA1 HSP90AB1 HSP90B1 HSPA1A HSPA2 HSPA4 HSPA4L HSPA5 HSPA9 HSPB1 HSPE1 HSPH1 HTRA1 HUWE1 HYOU1 IDH1 IDH2 IDS IDUA IGFALS IGFBP3 IGFBP7 IGL IL1RAP ILF3 IMPA1 INHBA INPPL1 IQGAP1 IRGQ ISG15 ISLR ISOC1 IST1 ISYNA1 ITFG1 ITIH1 ITIH2 ITIH4 JCHAIN JPT2 JUP KARS1 KATNAL2 KCTD12 KHDRBS1 KHSRP KIF13B KIF5B KLC3 KLC4 KNG1 KPNB1 KRAS KRT1 KRT18 KRT7 KRT8 KYAT3 LAD1 LANCL1 LAP3 LASP1 LCN2 LCP1 LDHA LDHB LGALS1 LGALS3 LGALS3BP LGMN LIMA1 LIPG LMNA LONP1 LPP LRBA LRG1 LRRC47 LSP1 LTA4H LTF LUM LXN MAL2 MAN2A2 MAN2B1 MANBA MAP2K4 MAP4 MAPK1 MAPK3 MAPKAPK2 MARCKS MARCKSL1 MARS1 MATR3 MDH1 MDH2 MET MGAM MGAT2 MINPP1 MLF1 MME MMP26 MOB2 MPI MPST MRI1 MSN MTHFD1 MUC1 MUC4 MUC5B MUC6 MVP MYH14 MYH9 MYL12A MYL6 MYO1B MYO1C MYO1D MYO1E MYO6 MYOF NAA50 NACA NAGA NAGK NAGLU NAMPT NAPRT NARS1 NAXD NAXE NCCRP1 NCKAP1 NDEL1 NDRG2 NDRG4 NEK9 NEU1 NFKB1 NFKB2 NHERF1 NHERF2 NIT2 NME2 NMT1 NONO NPC2 NPEPL1 NPEPPS NQO2 NSF NSFL1C NT5E NTAN1 NTN4 NUCB2 NUCKS1 NUCLEOLIN NUDC NUDCD2 NUDCD3 NUDT5 NUDT9 NUMA1 OAS1 OAS3 OCRL ODAD2 OGA OGDHL OGFR OPLAH OSBPL2 OSCP1 OSGEP OTOA OTUB1 OXSR1 P4HB PA2G4 PABPC1 PABPC1L PACSIN2 PADI2 PAFAH1B2 PAFAH1B3 PAICS PAK2 PAM PAOX PARK7 PCBD1 PCBP3 PCK2 PCNP PDCD4 PDCD6IP PDE4D PDIA3 PDIA4 PDIA6 PDLIM1 PDLIM5 PDXK PEBP1 PFAS PFKL PFKP PFN2 PGAM1 PGD PGK1 PGLS PGM1 PGM2 PHGDH PHPT1 PHYHD1 PIGR PIP4K2C PKM PLBD2 PLCB1 PLCD1 PLEC PLG PLIN3 PLOD3 PLPBP PLS1 PLS3 PLTP PMM2 PNPO PON1 PPA1 PPIA PPIB PPID PPIH PPIP5K1 PPL PPM1B PPM1G PPM1H PPM1J PPP1CA PPP1CB PPP1R12A PPP1R2 PPP2R1A PPP2R2B PPP3CA PPT1 PRDX1 PRDX2 PREP PRKACA PRKCSH PROC PROS1 PRPS2 PRPSAP1 PRRC2C PRSS8 PRXL2A PSMA1 PSMA2 PSMA3 PSMA6 PSMA7 PSMB10 PSMB2 PSMC2 PSMC3 PSMC5 PSMC6 PSMD2 PSMD5 PSME1 PSME2 PSPC1 PTBP1 PTGES3 PTGR1 PTGR2 PTMS PTPN11 PTPRF PUDP PURA PURB PXDN PXN PYGB QSOX1 RAB10 RAB12 RAB13 RAB1A RAB1B RAB27B RAB35 RAB3GAP1 RAB5B RAB5C RAC1 RAD23B RALB RAN RANBP1 RANBP3 RAP1GAP RAP1GDS1 RARRES1 RARS1 RBBP7 RBM12 RBM3 RBP4 RCC2 RDX RELA RENBP RHOA RHOG RIGI RNASEL RNF114 RO60 RP1 RPA1 RPGR RPL10A RPL12 RPL13 RPL13A RPL14 RPL15 RPL18 RPL19 RPL26 RPL27A RPL28 RPL29 RPL31 RPL34 RPL36 RPL39 RPL4 RPL5 RPL7 RPL7A RPL8 RPS11 RPS14 RPS2 RPS20 RPS24 RPS27A RPS3A RPS4X RPS8 RSPH4A RTCB RUVBL1 RUVBL2 S100A6 SARS1 SCGB1A1 SCIN SCLY SCN2A SCPEP1 SDCBP SEC14L3 SEC24C SEC31A SELENBP1 SEMA3G SEPTIN2 SEPTIN9 SERBP1 SERPINA10 SERPINA3 SERPINA6 SERPINB11 SERPINB6 SERPINB9 SERPINC1 SERPIND1 SERPINF2 SERPING1 SF3A2 SF3B2 SFPQ SGSH SH3BP1 SHANK2 SHMT1 SHPK SHTN1 SIAE SLC17A5 SLC2A1 SLC36A2 SLC37A2 SLC38A10 SLK SMIM22 SMPD1 SMS SND1 SNED1 SNX5 SNX6 SNX9 SOD1 SOD3 SPACA9 SPATA18 SPP1 SPTAN1 SPTBN1 SRRT SRSF3 SRSF7 SSB SSH3 SSRP1 ST13 ST3GAL1 ST3GAL6 ST6GAL2 STARD10 STARD5 STAT1 STAT5B STC1 STIP1 STK24 STK3 STOM STXBP2 SUCLG1 SYNJ2 SYTL1 TACC2 TACSTD2 TAF15 TAGLN2 TALDO1 TARS1 TASOR TBC1D10A TBCA TBCB TBCD TC2N TCP1 TES TF TGFB2 TGM2 THOP1 THY1 TJP1 TJP2 TKFC TKT TLN1 TMA7 TMEM132A TMEM51 TMSB4X TNPO1 TOM1L2 TPI1 TPM3 TPP1 TPPP TPPP3 TPT1 TRAPPC9 TRIM28 TSC22D4 TTC38 TTLL12 TTR TUBB TUBB4A TUBB4B TUSC2 TWF1 TXN TXNDC17 TYMP UAP1L1 UBA1 UBA2 UBA5 UBA7 UBE2D3 UBE2D4 UBE2M UBE2Z UBQLN1 UBR4 UFC1 UFD1 UGP2 UNC5CL UROD USP14 USP43 USP5 UXS1 VARS1 VASP VAT1 VCL VCP VILL VIM VMO1 VNN1 VPS13C VPS4A VPS4B VTN VWA1 WARS1 WBP2 WDR1 WIPF3 WNK1 XPNPEP1 YAP1 YARS1 YBX1 YIPF3 YKT6 YWHAB YWHAE YWHAG YWHAH YWHAQ YWHAZ ZNF185 ZPR1 ZYX

Column: PRCA-19-e202400095-s005.xlsx-Table_S6-Unnamed_2
Genes (1206): AAMP AARS1 AASS ABAT ABCE1 ABCF2 ABHD14B ABRACL ACAA2 ACADM ACADVL ACAT1 ACAT2 ACBD3 ACLY ACO1 ACO2 ACP1 ACP5 ACSF2 ACSS1 ACSS2 ACTA1 ACTB ACTN1 ACTN4 ACTR1A ACTR2 ACTR3 ACY1 ADH5 ADIRF ADK ADSS2 AGA AGL AHCY AHCYL2 AHNAK AHSA1 AIF1L AIFM1 AIMP1 AIMP2 AK2 AK3 AKR1B1 AKR7A2 ALAD ALB ALDH18A1 ALDH1A1 ALDH1L1 ALDH6A1 ALDH7A1 ALDH9A1 ALDOA ALDOB ALYREF ANP32A ANP32E ANXA11 ANXA2 ANXA3 ANXA4 ANXA5 ANXA6 ANXA7 AP1B1 AP1M2 AP2A1 AP2A2 AP2B1 AP2M1 AP3B1 APEX1 APIP APMAP APOE APRT ARCN1 ARF3 ARF4 ARFGAP2 ARGLU1 ARHGAP1 ARHGDIA ARID3A ARL1 ARL8B ARPC1B ARPC3 ARPC5 ARSK ASNS ASS1 ATIC ATP12A ATP1A1 ATP1B1 ATP1B3 ATP1B4 ATP2A2 ATP4A ATP5F1A ATP5F1B ATP5F1C ATP5F1D ATP5IF1 ATP5MG ATP5PB ATP5PD ATP5PO ATP6V0D1 ATP6V1A ATP6V1B1 ATP6V1B2 ATP6V1C2 ATP6V1D ATP6V1E1 ATP6V1F ATP6V1G1 ATP6V1H ATPAF1 ATXN2 ATXN2L BAAT BAG6 BAIAP2L1 BANF1 BASP1 BAX BCAM BCAP31 BCAT2 BCL2L13 BDH2 BIN1 BLVRB BPNT1 BPNT2 BSG BTF3 BTF3L4 BUB3 BZW1 C1QBP CA2 CA4 CACYBP CALCOCO2 CALM1 CALR CAND1 CANT1 CANX CAP1 CAPG CAPN1 CAPN2 CAPNS1 CAPRIN1 CAPZA1 CAPZB CARHSP1 CASP6 CBX1 CBX3 CBX5 CCAR1 CCAR2 CCDC6 CCS CCT2 CCT3 CCT4 CCT6A CCT6B CCT7 CCT8 CD2AP CD9 CDC37 CDC42 CDC50A CDKL3 CFI CFL1 CHCHD3 CHIT1 CIAPIN1 CIRBP CISD1 CISD2 CKAP4 CKB CLIC1 CLIC3 CLIC4 CLINT1 CLTA CLTB CLTC CLUH CMAS CMPK1 CNBP CNDP1 CNIH1 CNPY2 COPA COPB1 COPB2 COPE COPG1 COPS3 COPS4 COPZ1 CORO1B COX17 COX4I1 COX5A COX5B COX6B1 COX6C COX7B COXFA4 CP CPNE3 CPOX CPQ CPSF7 CRABP1 CREG1 CRIP1 CRYL1 CRYZ CS CSDE1 CSE1L CSRP1 CST6 CSTA CTBS CTH CTNNA1 CTNNB1 CTPS1 CTSA CTSB CTSC CTSD CTSF CTSL CTSS CTSV CTSZ CUL4B CUTA CYB5A CYC1 CYP11A1 CYP17A1 CYP19A1 CYP2U1 CZIB DAB2 DARS1 DBI DBN1 DBNL DBT DCTN2 DCXR DDB1 DDT DDX1 DDX17 DDX39B DDX3X DDX42 DDX6 DECR1 DFFA DHDH DHFR DHTKD1 DIABLO DLAT DLD DLST DNAJC3 DNAJC5 DNAJC7 DNASE2 DNM1L DNPEP DPP3 DPP9 DSP DSTN DUT DYNC1H1 DYNC1I2 DYNLL1 DYNLRB1 DYNLT1 ECH1 ECHS1 ECI2 EDF1 EEA1 EEF1A1 EEF1B2 EEF1D EEF1G EEF2 EFHD2 EHD1 EIF2S1 EIF2S3B EIF3A EIF3B EIF3C EIF3D EIF3E EIF3G EIF3H EIF3I EIF3J EIF3K EIF3L EIF3M EIF4A1 EIF4A2 EIF4B EIF4E EIF4G1 EIF4G2 EIF4H EIF5 EIF5B ELAVL1 ELOB ELOC EML4 ENO1 ENPP3 EPCAM EPHX1 EPHX2 EPRS1 ERH ERP29 ERP44 ESD ESRP1 ETF1 ETFA ETFB ETHE1 EWSR1 EZR FABP1 FABP3 FABP5 FAH FAHD2A FAM3D FARSB FASN FASTKD4 FBL FBP1 FDPS FDX1 FDXR FEN1 FH FIS1 FKBP3 FKBP4 FKBP8 FLII FLNA FLNB FMO1 FN1 FOLH1 FTCD FTH1 FUBP1 FUCA1 FUCA2 FXYD4 G3BP1 G6PD GAK GALE GALK1 GALM GALNT1 GALNT7 GANAB GAPDH GAREM2 GARS1 GART GCDH GCN1 GCNT2 GCSH GDA GDI1 GDI2 GFPT1 GFUS GGH GLA GLB1 GLOD4 GLRX GLRX3 GLRX5 GLUD1 GLUL GM2A GMPPB GMPR GMPS GNB1 GNE GNG5 GNPDA1 GNS GOLGB1 GOLPH3 GOT1 GOT2 GPD1L GPHN GPI GPX2 GPX4 GRB2 GRHPR GRPEL1 GSN GSPT1 GSTA1 GSTA3 GSTA4 GSTM3 GSTM4 GSTP1 GTF2I GYG1 H1-2 H1-5 H2AX H2AZ2 H2BC18 H3-3B H4C7 HACL1 HADHA HAL HARS1 HCFC2 HDAC1 HDDC3 HDGF HDLBP HEBP1 HEXA HEXB HGS HIBADH HIBCH HINT1 HINT2 HK1 HK2 HMBS HMGA1 HMGB1 HMGB2 HMGB3 HMGCS1 HMOX1 HMOX2 HNRNPA2B1 HNRNPA3 HNRNPAB HNRNPC HNRNPDL HNRNPF HNRNPH1 HNRNPH2 HNRNPH3 HNRNPK HNRNPL HNRNPM HNRNPR HNRNPU HNRNPUL2 HPD HSD17B12 HSD17B4 HSP90AA1 HSP90AB1 HSP90B1 HSPA1A HSPA4 HSPA5 HSPA8 HSPA9 HSPB1 HSPE1 HSPG2 HSPH1 HYOU1 HYPK IARS1 IARS2 IDE IDH1 IDH2 IDH3A IDI1 IDS IFI30 IGF2BP1 IGF2BP3 IGL ILF2 ILF3 IMMT IPO5 IQGAP1 IRGQ ISOC2 IST1 ISYNA1 ITGB1 ITPA IVD IVNS1ABP JUP KARS1 KATNAL2 KHDRBS1 KHSRP KIF13B KIF5B KNDC1 KPNA3 KPNB1 KRT18 KRT24 KRT7 KRT8 KTN1 KYAT1 KYAT3 LACTB2 LAMA2 LAMP1 LAMP2 LAP3 LARS1 LASP1 LBR LCN2 LCP1 LDHA LDHB LETM1 LGALS1 LGMN LIN28A LIN7C LIPA LMAN1 LMAN2 LMNA LMNB1 LMNB2 LONP1 LRP2 LRPAP1 LRPPRC LRRC59 LSM2 LSM4 LSM6 LSM7 LTA4H LUC7L2 LYPLA1 M6PR MACROH2A1 MACROH2A2 MAGED2 MAGOH MAN2B1 MANBA MANF MAP2K1 MAP4 MAPRE1 MARS1 MAT2A MATR3 MCM2 MCM3 MCM4 MCM6 MCM7 MDH1 MDH2 ME1 MEAK7 MEMO1 MESD METAP2 MIEN1 MIF MIX23 MLLT6 MMUT MORC4 MPP1 MSH2 MSH6 MSN MT-ATP8 MTAP MTCL1 MTHFD1 MTPN MTREX MVD MVP MYH14 MYH9 MYL12A MYL6 MYO1B MYO6 MZB1 NAA11 NAA15 NAA50 NACA NAGA NAGK NAMPT NAP1L4 NAPA NARS1 NASP NDRG2 NDUFA10 NDUFA2 NDUFA5 NDUFA7 NDUFA8 NDUFAB1 NDUFB1 NDUFB10 NDUFB4 NDUFB5 NDUFB8 NDUFB9 NDUFC2 NDUFS1 NDUFS4 NDUFS5 NDUFS7 NDUFV1 NDUFV2 NECAP1 NEDD8 NEU1 NEU2 NF2 NFU1 NHERF1 NIPSNAP3A NISCH NLN NME2 NONO NPC2 NPEPPS NPM1 NSF NSFL1C NT5DC1 NT5DC3 NUCB2 NUCKS1 NUCLEOLIN NUDC NUDCD2 NUDT21 OAT OGDH OLA1 OSBP OSBPL2 OSTF1 OTUB1 OXCT1 OXSR1 P4HB PA2G4 PABIR2 PABPC1 PABPC4 PACSIN2 PAFAH1B1 PAFAH1B2 PAFAH1B3 PAPSS1 PAPSS2 PARK7 PARP1 PC PCBD1 PCBP2 PCMT1 PCNA PCYT2 PDCD10 PDCD5 PDCD6IP PDCL3 PDGFC PDHA1 PDHB PDHX PDIA3 PDIA4 PDIA6 PDLIM5 PDXDC1 PDXK PEA15 PEBP1 PEPD PFAS PFDN1 PFDN2 PFDN4 PFDN5 PFDN6 PFKP PGAM1 PGD PGK1 PGK2 PGLS PGM1 PGM2 PGP PGRMC1 PHB1 PHGDH PHLPP2 PHPT1 PI4KA PIN1 PIR PITPNA PITPNB PITRM1 PKM PLA2G2A PLBD2 PLCD1 PLD3 PLET1 PLS1 PMM2 PMPCA PNPO POR PPA1 PPA2 PPIA PPIB PPID PPIH PPM1B PPM1G PPP1CA PPP1R7 PPP2R1A PPP2R1B PPRC1 PPT1 PRCP PRDX1 PRDX2 PRDX3 PRDX5 PREP PRKACA PRKAR2A PRKCA PRKCSH PRPF19 PRPS2 PRSS8 PRUNE1 PSAT1 PSMA1 PSMA3 PSMA4 PSMA5 PSMA6 PSMA7 PSMB1 PSMB2 PSMB4 PSMB5 PSMB6 PSMB7 PSMC1 PSMC2 PSMC3 PSMC4 PSMC5 PSMC6 PSMD1 PSMD10 PSMD11 PSMD12 PSMD13 PSMD2 PSMD3 PSMD4 PSMD6 PSMD7 PSME1 PSME2 PSPC1 PTBP1 PTGES3 PTGS2 PTMA PTMS PTTG1IP PUDP PUF60 PWP2 PYCARD PYGB PYGL QARS1 QDPR QSOX1 RAB10 RAB11A RAB14 RAB1A RAB1B RAB2A RAB5C RAB6A RAB7A RABGAP1 RAC1 RACK1 RAD23A RAD23B RALA RALY RAN RANBP1 RANBP2 RANGAP1 RAP1A RARS1 RBBP4 RBBP7 RBM3 RBM39 RBM47 RBMX RBX1 RCC2 RDX REEP5 RGN RHOA RNH1 RPA1 RPA2 RPA3 RPE RPL10 RPL10A RPL11 RPL12 RPL13 RPL13A RPL14 RPL15 RPL18 RPL18A RPL19 RPL22 RPL23 RPL24 RPL26 RPL27 RPL27A RPL28 RPL29 RPL3 RPL30 RPL31 RPL34 RPL35 RPL35A RPL36 RPL36A RPL37 RPL37A RPL39 RPL4 RPL5 RPL7 RPL7A RPL8 RPL9 RPLP0 RPLP2 RPN1 RPN2 RPS10 RPS11 RPS12 RPS13 RPS14 RPS15 RPS15A RPS16 RPS17 RPS18 RPS19 RPS2 RPS20 RPS21 RPS23 RPS24 RPS25 RPS26 RPS27 RPS28 RPS3 RPS3A RPS4X RPS5 RPS6 RPS7 RPS8 RPS9 RPSA RRBP1 RSU1 RTCB RTEL1 RUVBL1 RUVBL2 S100A10 S100A11 S100A13 S100A6 S100G SAFB SAR1A SAR1B SARS1 SCFD1 SCP2 SCPEP1 SDCBP SDHA SDHB SEC13 SEC22B SEC23B SEC24C SEC24D SEC31A SELENOW SEPHS1 SEPTIN2 SEPTIN7 SEPTIN8 SEPTIN9 SERBP1 SERPINB11 SERPINB6 SERPINB9 SET SF1 SF3A1 SF3B2 SF3B3 SF3B4 SFN SFPQ SGTA SH3BGRL2 SH3BGRL3 SH3GL2 SHMT1 SKIC8 SKP1 SLC15A2 SLC16A1 SLC25A10 SLC25A13 SLC25A5 SLC25A6 SLIRP SMARCC1 SMARCD2 SMC1A SMS SND1 SNRNP200 SNRPA SNRPD1 SNRPD2 SNRPD3 SNRPF SNX1 SNX12 SNX3 SNX4 SNX5 SNX7 SOD2 SOD3 SORD SPAG7 SPINT1 SPTAN1 SPTBN1 SRM SRP68 SRRM1 SRRT SRSF1 SRSF11 SRSF2 SRSF3 SRSF7 SSB SSR4 ST13 STARD5 STC1 STIP1 STRAP STUB1 STX7 SUB1 SUCLA2 SUCLG1 SUCLG2 SUGT1 SUMO1 SUSD2 SWAP70 SYNCRIP SYTL2 TAF1 TAGLN2 TALDO1 TANK TARDBP TARS1 TAX1BP3 TBCA TBCB TCP1 TFG TGM3 THOP1 THYN1 TIAL1 TIMM13 TJP2 TKFC TKT TLN1 TM7SF2 TM9SF2 TMED10 TMPO TMPRSS2 TNFAIP8 TNPO1 TOMM70 TPD52L1 TPI1 TPM1 TPM3 TPM4 TPMT TPP1 TPP2 TPR TPT1 TRAP1 TRIM16 TRIM28 TTC1 TTC17 TTC38 TTR TUBA1C TUBA4A TUBAL3 TUBB TUBB4A TUBB4B TUFM TWF1 TXN TXN2 TXNDC17 TXNDC5 TXNL1 U2AF2 UAP1L1 UBA1 UBA2 UBA52 UBE2D3 UBE2G1 UBE2I UBE2J1 UBE2K UBE2M UBE2N UBE2V1 UBE2V2 UBLCP1 UBQLN1 UBXN4 UCHL1 UCHL3 UGDH UGP2 UHMK1 UPB1 UPF1 UQCRB UQCRC1 UQCRC2 UQCRQ UROC1 UROD USP10 USP14 USP15 USP5 VAMP8 VAPA VAPB VARS1 VAT1 VBP1 VCL VCP VDAC1 VDAC2 VNN1 VPS26A VTA1 WARS1 WBP2 WDR1 WDR5 XPNPEP1 XPO1 XPOT YARS1 YBX1 YKT6 YWHAB YWHAE YWHAG YWHAH YWHAQ YWHAZ ZC3H15 ZNF207
